Source: Rummagene, which extracts columns of genes from supplementary tables. Genes are given as human symbols even where the study used another organism, and not in the table's order.

Genes (7): AURKA CCNA2 CCNB2 CHEK1 MELK TOP2A TTK
Column: ECAM2022-2696347.nxml--Protein_name
Caption: binding pattern reveals the amino acid residues bound by the chemical and protein pocket. **Table 2**  The bioactive compounds of molecular docking resultsAURKACCNA2CCNB2TTKTOP2ACHEK1MELK

Paper: PMC9671727
